Source: Rummagene, which extracts columns of genes from supplementary tables. Genes are given as human symbols even where the study used another organism, and not in the table's order.

Genes (8): IFI6 TMEM210 ALDOB HSPA6 ISG15 MX1 TRIM8 GAPDH
Column: 13567_2024_1443_MOESM3_ESM.docx-0-Gene_name

Genes (1574): VAV3 MLST8 POLQ DNAH10 ARL10 TMEM198 UBD MDGA1 AQP6 FGF18 PSORS1C2 DDN VPS4A CDKN2C TLDC2 BAMBI NCOA7 MAP4K4 JAML PANK1 RTP3 CLDN19 ZSWIM4 DPH1 TMEM98 AMN ZNF354A TOGARAM2 ALOX12B SETD9 UGCG RGS17 NEK3 NRCAM FAM78A SLA2 DNMT3B RNF44 CSF2 F2RL2 NOS1 NMRK1 GALNT15 NKX2-8 WNT5B DOCK7 EFCAB12 ALK TAMALIN MADCAM1 MFRP GCLM ACRBP INSIG1 SMTN CDK5 UNC5C FTCD MRPL54 SGMS2 MYBPC3 TMEM72 ANKRD35 LY6D SLC17A8 SLC4A7 SYT12 ADGRB1 TNS4 TOX2 PIGL RINL KRT23 DIRAS3 SYPL2 TM4SF4 EI24 ANPEP RABL3 EPM2A A3GALT2 WDR97 MYO1G ZSCAN16 MMP15 ZNF583 STEAP3 CBR3 ATAT1 SLC29A3 TGM3 AGMAT LMNB1 ZNF500 SNX31 FREM1 HTRA4 CCL3L1 HSPA1L SLC43A2 PRKAG3 TACO1 ZMYM6 CLDN22 DDHD2 GLI1 FAM89A CASC3 OAZ3 PLA2G4E E2F2 TBX20 PDLIM4 OAF NGF PTGS2 PIMREG EEF1AKMT2 GATA5 CIAO2A ZEB1 ABCA4 KCTD12 TMEM169 ALDOB SCX ST8SIA1 MCEMP1 FITM1 KIAA1614 SERPINE1 RGS1 NRGN TMPRSS9 CLEC18C CFAP99 CSAD ANKS4B GPKOW JUNB HMG20A PLIN4 GFRA3 PTHLH DPF1 GEMIN6 CD226 FAM177A1 SLC22A12 DRC11 SH3TC2 MARCKSL1 CALML4 MAFK IRGC TET1 FKBPL UAP1L1 GRIN2A IL16 DNAH17 MYT1L SLC25A15 CCNO IRAK2 TMEM80 AKR1D1 NR5A1 DNPH1 XDH SLC12A1 RAPSN PARP8 KDR HSPB9 CFI LCN12 DDX60 MAP2K6 RGCC DCAF16 FANCM ALDOC GAB1 CA10 NAALADL1 SEMA7A SDCBP2 RAB39B PHAX IFIT3 IGFBP5 SLC19A3 TRPV6 UMOD ZNF777 ZNF688 EGR3 SLC38A9 KCNH2 CBLC NKX3-1 ZNF527 FOXH1 CCDC9 ESAM XXYLT1 LSAMP ZNF658 CPNE5 BNC2 PTH PFKFB3 CBX8 IQSEC3 HDC FKRP ZNF335 TMEM200A CNFN ASIC3 SEPTIN3 RANGAP1 ADGB PRSS16 ELP6 SMURF2 CDK6 ZNF599 C2CD5 IER3 GAL3ST1 WNT7A GARIN5B KIF5A RPRML KIF20B TMEM270 TMEM174 CTDSPL SLITRK2 SPSB1 SHLD2 SLC1A2 ARG1 SYDE1 ATP6V1B1 LETM2 PLEK FAM91A1 TEX14 SHH HTR1D NFKB2 TPPP MLNR METTL21A GCNT3 TSSK6 HOGA1 DNAAF1 ADGRL1 TMEM171 TRIM31 LAYN CHTF18 ZFP36 TMEM255B EML6 ARHGEF16 OSM STKLD1 GJB1 NABP1 F5 SAA2 FGFR1 CSKMT NOCT C9 MAN2C1 TJP3 PSD XTBD1 CNIH3 LHFPL3 PAPLN ANXA2R SLC5A1 CCL22 FAM3D ODAD3 IGFBP3 COBLL1 IL15RA CHST14 ZNF566 TMEM244 SLC7A8 SLC4A4 COL27A1 PNP COL4A3 OAS1 URAD ETFBKMT DNAJC22 SPO11 ZNF282 CBR1 MAP1B RTP4 CHST7 INSM2 NSMCE4A MORC4 ZNF782 ANXA9 LOX ANKRD12 MAP3K4 STMN4 SCD PKHD1 ESM1 TARBP2 AP5B1 COLEC12 TMCC3 ACP6 ZNF397 TCTN1 ADAM11 ABCC2 CHST3 GAREM1 RTN4RL1 SLC35E1 MAP3K5 NYNRIN ADRA1D SH3KBP1 NRARP IFNL1 MYO7A MX2 LMTK1 DNASE1 CDRT4 NAA38 ASIP SLC22A2 PRICKLE1 TTPA MEIG1 EFCAB5 ACTL10 ANO3 GJB3 DENND3 DDIT4L SPATA16 CHDH CCN4 TNP2 CCDC187 MLXIPL PRKD1 PNLIPRP3 PAX5 CRIP3 KCTD11 HTR6 ITGA5 TMEM61 RWDD2A CLDN7 INPP5E SHROOM1 NVL PPP1R1B TMOD2 FNTB XRRA1 NT5E SEMA3C MAP1S SLC28A1 ASPNAT DTX4 EXD2 GPX3 SAT1 CAMKV ISG20 TFRC ADAM28 TUT4 RNF182 ZNF3 LAMC2 SMTNL2 RASGRP4 GASK1A TMOD1 ALPK2 ANKRD33 SHISA3 CATSPERH CDH24 AXDND1 GLB1L STRC PROC PKDREJ TENM4 ANKRD1 NFKBIA TMEM88 CC2D2A SAAL1 CHST1 STARD13 ABCA12 DRC9 ATP8B3 ARSG MMP13 SCRN3 CRYZ CCNG2 SLC45A3 LPAR5 IL5 DACT3 RNF144B CREB3L3 PYROXD2 FBXL13 ALX3 KCNJ4 ZNF169 ZNF565 S100A3 LEPR FBN1 TNS3 COL1A2 SLC25A29 KLHL40 RND2 MYL6B RNF19B FAM169A MFGE8 IFI6 C2CD4C SHANK3 HBEGF GEN1 EBI3 TMEM210 DCLRE1A UPP1 ZBED2 IL18 MYH7 SLC38A2 TGFBI GPRASP3 JCAD BDH2 SRPK3 MARCKS CDKN1C SDS PLPP7 MAP1A PRMT6 VSTM2L ALPL FRMD1 ROBO3 CDK5R1 COL14A1 MNS1 EXD1 GJC1 KNL1 NPM2 CCL4 PRCC ABCC10 NXPH3 OBI1 ELAVL3 TMEM255A CD96 NUPR1 ALG13 CEBPA B4GALT6 NMB ADIG TMEM252 ASB2 VGF FAM171B SNAI3 MOCS1 ZNF18 POLR3G PJVK SLC17A2 USP53 P4HA3 ESPN TMEM190 LIG1 DNHD1 NDC1 GC CDIP1 ALG10 ZNF358 CPN1 HCLS1 IDO1 ACAP1 PRR30 UNC5A IFT22 POLR1B ENDOG ACACB GNRH2 GJA1 SRP68 CATSPERE HSPA6 AREG TMC7 HK3 GRM8 SNX18 MGAT4D DNAH7 TCEA3 LCN2 RGS18 BTN1A1 CA5B CPNE4 EIF4E3 RAD1 SC5D TTC39B NAT8 PTGDS ZNF713 F2 MAFG ADAD2 HS3ST1 COL13A1 HOXC4 SLCO2A1 C1QTNF6 NGLY1 IL10RA KCND1 STAC3 MED10 RPS6KC1 HCN3 NPC1L1 RDH12 OTULINL MAFF UNC93A DHRS3 LIPG ID2 CFP GPRIN1 SLC22A14 JAG1 KLHDC7A PLPPR5 NRP2 ANXA10 SAMD11 KLK1 C3 SHISA8 DNAJC16 C4BPA CPLANE2 USP40 IRX5 ZNF407 LOXL1 ANO1 AVPR2 ZNF213 SNAI1 PTPN22 FBXL16 GJB6 KCNK5 RAD51 PTGS1 SLC48A1 SCYL3 EGF NAV3 DUSP1 GIN1 LIN7B FGD5 AMT TIMM22 ALDH1B1 CSRNP1 RASL10B GSTK1 GSTA1 ZNF212 LYPD6 PNPLA3 ACTA2 PCNX2 ELAC1 DNAI2 AGO2 BUB1B PDE4B RBM25 CHRNB4 FSTL1 PBK SCN4B SLC17A3 TGM2 ZNF148 AKAP7 OARD1 MEN1 HYCC2 TRPM5 SLC46A2 GPR87 MYLK4 MFSD2A ASB13 VWA3B MCL1 IGSF11 PPP1R14D MAP3K12 ADAMTS15 FEM1A TLR4 TMEM35B PAX4 ARK2C DUOXA2 ARHGAP24 LAX1 MXD3 CPNE9 SOX4 NPC1 MAP3K10 EGFL7 VEGFC ZNF32 CKMT2 FGD6 FAM110D RCVRN CCDC190 DAAM2 SAA4 PTRHD1 POMGNT2 PERM1 LYPD5 TULP2 RIBC2 ITPKC REEP6 SLC5A9 TBKBP1 CRBN FBXO32 SCN4A MYO9A KLF6 SDSL ZNF140 BICDL2 ADAMTS4 CYB5R1 POU2F2 GPR143 OMP PTPRH SMPDL3B LIF RASGEF1A NICN1 CLCN6 RYR1 ZNF280D KCNJ14 PKNOX2 SLC9A6 SLC23A1 LYPD3 CHRD RIOX1 TOR2A HR KCTD19 LTBP1 THOC6 IL2RG ITGB1 CCDC97 SCN11A SLC40A1 SLC2A11 CBLN2 CRH GPCPD1 DPP4 SLC6A12 SAPCD2 P2RY6 DAO ST3GAL2 P2RY8 WIZ ZNRF3 CIMIP2B ITGAV SLC25A10 FIBCD1 AOAH KAZN STOML1 AQP3 SPEF2 PTGR3 PRDM1 DPY19L2 HCST SLC7A7 STRA6 RBM15 UCN ZNF362 FOSL1 POFUT1 ZNF629 NDRG1 PDPN SCRT1 FGFR4 JADE1 LRRC2 UNK CPB2 USH1G ZC3H7A SCN3B B3GNT4 TRPM8 TPM2 MPI CENPM MMP7 HIP1 TAS1R3 ACAD11 RUNX2 CENPO SPHK2 HES4 BIRC5 NGFR IL19 SH2B3 SELENBP1 EREG BEST4 PPP1R15A STAC2 AQP5 BNC1 ARL5B KCNA7 FBF1 S100B USHBP1 LCT RGN NRTN PHLDA1 MBLAC2 TSPAN16 SETD1B EFCAB8 NLRP3 SH3GL2 NUMBL FXYD6 HEMGN EEF1AKMT3 ATOH1 FRMPD1 PLCXD2 LEKR1 ZNF341 VPS54 VNN2 CXCL2 DRD3 FAT2 IL17REL ELL2 PLAC8 HCAR2 COG2 TMEM95 F3 ARHGAP30 KLHL13 PIGR TMX4 SH3PXD2A YARS2 RNF187 AKR1C1 SIGLEC11 ZNF674 TNNT2 COL23A1 CFLAR NPTXR ABCG1 BDKRB1 NAP1L3 SLC6A9 LMNB2 RAB19 UBE2QL1 SLC5A3 DUOX2 TMEM151B PGBD1 ZNF10 C1QL1 ADAMTS14 CHST2 IL33R TGDS LONRF3 DRAXIN GLIS1 CWH43 POLE3 ITGA6 PDZK1 CTSS HOXA9 AQP1 SAMD13 LPAR1 DEDD2 IL2RA CCNYL1 MORN3 FOLR2 SSBP4 IL1A BTN2A2 ZNF134 SAMD15 NIPAL4 FMO3 ANXA13 DERL3 GPR84 ATP2C2 SLC16A9 MTUS1 TICAM2 SBK1 WDR93 NALF1 LCP1 SACK1E MGAT5B SYTL3 RCAN1 SIRT4 SLC68A1 KLHL35 SFPQ HMGA2 ZNF768 MMACHC PLK2 SMOX SYTL4 SEMA6A KDM7A HOXA6 USP27X PEG10 EPHA2 RGS8 CPA1 SERINC4 RSPH4A FAM222A S100Z NME7 ELMO1 ETV1 SEMA6D MYBPH LCA5 CRLF1 IYD TIPARP TMEM119 AK1 CYP26A1 PABPC4 EFHD1 SPOCK1 FAM161A VTN NFIX RGSL1 OGT TNIP3 LHFPL7 CCL5 DDC RSAD2 ARL4C ATP1B1 PEX13 GJB5 ZUP1 ADAMTS1 FXYD2 FZD1 PEAK1 SVEP1 GRM3 SPX SELENOP CDKN1A GRAMD4 FAM149A CAPRIN2 TRIM72 RPGRIP1L CLDN8 ZC3H12A FOXC1 NHS ZCCHC12 AOC2 ANKMY1 ITGA2 NMRK2 TTC36 AP3B2 HABP2 EXOSC6 PCLO MAGEL2 ZNF503 SLC39A10 COL15A1 RHCG THSD4 CRCP CLDND1 SLC13A2 FAM78B CP NTF4 WDR17 FAN1 ZNF839 TMC3 PLSCR3 KIF5C TP53 ZFAND2A MUC12 NR1H4 ZNF496 DHX58 PRIMPOL SWT1 PPARGC1A DCP1B PRPH SPTBN5 TYSND1 ABTB3 KIAA1549 ATF7IP2 PTRH2 ADAMTSL2 BBOF1 SUPV3L1 FST PABPC1L MSRB3 HOXA10 CD59 DGKD OCA2 ALOX15 MARVELD1 CACNB2 STARD5 INKA2 MET HERC6 COBL RFLNB RSPH9 PRDM16 SH2D7 ARHGEF39 LHX2 IFIT1 PHLDB3 AGXT TNNT1 OAS2 TCN1 METTL15 S100A8 KLHL14 COQ8A ACBD7 CDX2 CNTF CLU SAC3D1 ARHGAP4 CFAP77 EEA1 ZC3H8 POGK UAP1 REC8 KDM2B SEMA6B ADGRA2 SLN TMEM232 CPA5 CCDC8 STPG1 PRDM4 TMEM253 ANTXR2 SDR42E1 LDLR DIPK1B RGS14 TOPAZ1 FLRT2 LTBP2 KCNIP1 QTMAN PFDN4 GLP2R ZKSCAN4 KCNJ1 HCN1 GOLGA7B SEMA5A MAPK13 TREX1 OVGP1 DLL1 THBD CBFA2T3 CA8 TNFSF9 ZBTB43 CXCR2 ASIC5 SPHKAP ANGEL1 NEXMIF SNAPIN KLF7 SDR39U1 LAMB3 CHRNA3 FAM107A SLCO2B1 LRRN4CL IFI44 SLC31A1 PLEKHG4B TAGLN UPB1 PTN PMEPA1 CTHRC1 ELFN2 PDE10A TMEM39A SCP2D1 ZFP36L1 NHLH1 PTPRR CTNNAL1 PHYHD1 PPRC1 NUP62CL EDIL3 RASSF1 VPS37C SPRYD3 ARPIN OBP2B ADPRM CDA ZNF283 TBXAS1 NYAP2 KPNA7 FNDC9 LAMA3 ZNF615 NINJ1 NOVA2 TBX6 CPPED1 MYPN SLC6A18 UCN3 HDDC3 KNTC1 COL11A1 ANAPC5 CNNM2 CACNA1I MDP1 GABRB2 CBX6 NOTCH1 BCL2L15 GALNT12 LRRN3 SLC9A3 DHDH SMAD7 SLC7A4 TSPAN32 KRT15 AXL VPS9D1 ZNF572 GREM1 FOXF1 LRG1 R3HCC1 FAM151A DIRAS1 SLC6A7 ZNF22 LRRIQ1 JAM3 SYT11 OTUB2 LAMA1 RGS9 DEF6 SPIC AMIGO1 WNT7B BCAR3 MLLT11 HPGD NLGN3 ASIC1 DFFB FGFBP1 SLC7A9 KCNQ5 RND1 DLX5 SH2B2 MIA SNCAIP RUNX1 ASAH2 ZCCHC3 PLAU SARDH LMOD3 IKZF1 MUC2 RGS3 CRHBP IFT88 SOX12 SP2 ZNF445 DYRK2 CFD DMP1 RAB3D KIF19 IDO2 SLC2A4RG AHSG FBXO41 IL31 ATP1B3 PHEX SLC16A6 CITED1 MXRA8 CLDN2 B3GNT6 PDP1 SLC23A3 DUSP5 RIN3 CREB3L1 NYX KCNK9 ALOX5 HS3ST3B1 PLXNB3 TM7SF2 GNAO1 STON2 ERAL1 MEFV DSG3 SPAM1 CEMIP NEIL2 LBX1 TNNI1 PAPPA PHLDA2 NUDT12 FAM219A GEM RBP2 THAP12 SLC17A7 NCLN APOBR ABCC11 RARB IZUMO1R DDX59 FAM47E TOX P2RX2 ADCK1 CLIP4 SPPL2B WDR54 CARMIL2 ECM1 IL20 MERTK DNAJB13 CDH16 SEBOX ALOXE3 PLAUR TRIM16 CES3 CCN2 TP63 FN3K FAM217B CHCHD10 ZSCAN26 TXLNA SLC66A1 SUSD1 LRP2 LHFPL5 SLC5A2 MXD1 GNG14 F10 CA3 ADAP2 BCL7B WDR31 DSTYK UPK2 SECTM1 INHBE NOTCH4 XIRP1 FCSK TIMM21 ANKH CSRNP2 TLR9 HPD SLC27A2 TMEM125 FNDC10 UPF3A FAM124B FZD2 LIM2 GGT6 CORIN PLAGL2 TBX1 NIPAL3 ICAM1 PLA2G15 ACMSD CEP57L1 ITIH3 MAMDC2 DYSF KIF24 SHISAL1 EFNA2 ITK P2RY2 BEND5 RANBP3L MON1A ENSA CUL7 TMEM134 SMG9 FBXW5 ITGA11 MGLL PCSK4 PLXNA4 DNAAF19 PHF11 COQ10A ALKBH8 AASS IFT38 PLK1 CYP24A1 MOV10 DUSP4 PDX1 SLC8A2 GIMAP1 NLRP6 SCN10A CHI3L1 TGIF1 FABP7 SMLR1 PIGA EEFSEC SLC6A19 MITF PARP11 LDLRAD4 BDKRB2 PPP1R1A RORA KLF10 SLC22A13 SAMD4A PLET1 INPP4B LYPD4 CEBPD UNC13A SPOCK2 CEP162 FIBIN EAF2 DTX1 SLIT1 SLC34A1 PEX11G RGS4 ADAM33 CDK5R2 CELSR3 ADAT3 PRDM8 ELN CXCL10 GATM SCIN CCDC152 PCDH15 KCNK17 TRIM54 RORC ZNF197 C4A CXCR5 ELK3 ISG15 ACSM2B SLC26A1 CCR9 CXCL8 ZNF385B ZBTB8A RAPGEF3 BTG1 STAR TRIM9 PLEKHO2 ATXN7L2 STOX1 CTSK ZSCAN30 HDAC9 SOCS2 TSGA10 RASSF10 SLC52A3 GARIN1B SMIM3 PTPN5 PGBD5 OBSCN SIRT6 CSPG5 TM4SF1 PUS10 YPEL4 SERPINE2 RBP4 LIPE CD79A LRP11 PTGFR NR1D1 PLA2G4A DIO1 PGF UFL1 FLRT1 STK32B RNF128 SSC4D CPA4 LIPT2 UROC1 MMP25 MEGF6 WNT3 CADPS TSHZ1 LRFN1 SOX9 TRIM29 L3MBTL2 ANKRD46 CFAP206 TMEM177 STARD7 NR2E1 FAM171A2 IRAK1BP1 CFAP184 GLDC ITPR1 DRC2 PRODH2 HOXA5 CCR7 TTC23L THEM6 OVOL3 GLCCI1 CELSR2 RAB42 CDH5 TSACC RAB17 IL21R IRF9 TST ADRA2B SPN ABCA7 KBTBD11 TEX28 FAM3B MYO1F MATK ABRAXAS2 KLHDC1 DYNLT4 VSIG10L PDE6B NFKBIE WDR91 RIPOR2 PPP1R16B SORCS2 MX1 TTC5 RGS2 SAXO5 PPP1R18 IL11 TMEM92 DFFA IRF2BP1 CEP72 BIRC3 ANOS1 IFIT2 SLC30A1 PRORP SNAPC1 PEX26 RND3 SMC4 TMEM207 R3HDM4 PDE6C LIMCH1 MGME1 C8G CCN1 IMPG2 MCCD1 DCHS1 PECAM1 ZCWPW2 PLCD3 HSD11B1 TRAF1 NFE2L3 HLF P2RX7 CFAP263 FMN1 LDB3 SLC30A4 RNF223 CUBN TMEM202 TRMT9B TAFA3
Column: 13567_2024_1443_MOESM8_ESM.xlsx-Additional_file_8-Additional_file_8_Differentially_expressed_genes_between_PEDV-infected_and_uninfected_control_groups

Genes (89): TNFRSF4 S100A8 SHISA3 CFAP77 CCL5 MX1 DRD1 GPR143 ADORA2A TRIM8 SPATA33 EPSTI1 COL5A2 PODNL1 CCL20 ACSM2B WNK4 DHX58 USP18 DUOXA1 PRMT6 AGER TMEM252 NLRC5 SRPK3 MOCS1 ZNF527 IFIT1 PLAC1 RSAD2 PLPPR5 FOSB COL1A1 SCN11A PTGS2 KPNA7 RERE BST2 HSPA6 RTP4 XIRP1 ZBED2 IFI6 SRPX2 FOXC2 OAS2 MMP23B TMEM210 DDX60 CMPK2 GRID2IP CXCL10 MEGF10 TARBP2 PYGM LTF FILIP1L NR1I3 CXCL2 DIO1 FOXF1 ISG15 AMN RASGRP2 IFI44 BANK1 ALDOB CXCL8 CPB2 CHRNA3 GPR84 IFIT2 OAS1 CLDN10 DPF1 COL27A1 MX2 COL7A1 GIN1 S100A9 ZNF658 ZBP1 TIMM22 EGR2 GIMAP1 IFIT3 HERC6 LYPD5 DAAM2
Column: 13567_2024_1443_MOESM9_ESM.xlsx-Additional_file_9-Additional_file_9_Differentially_expressed_genes_between_PEDV-infected_TRIM8_overexpression_and_wild_type_groups

Paper: PMC11740423
